Paper: PMC8787043
Gene lists read by software from the paper's tables and supplementary files (Rummagene). Names were converted to human gene symbols, whatever the organism studied; row order is not kept.

Column: fonc-11-796795.nxml--Gene_name
Caption: showed that 57 CCRGs were significantly associated with recurrence-free survival (RFS) in PRAD ( **Table 1**)  Univariate Cox regression analysis of differentially expressed CCRGsSCRIBMKI67CDC20UBE2SCCNL2KIFC1REC8RRM2FOXM1CDCA5CCNB1PRC1CDK5RAP3CCNA2SPC24KIF4AMELKHMMRAURKBZWINTMAPK12TOP2AKIF20ACDKN3PTTG1BTG2APPNUSAP1
Genes (29): ASNS ATP2B4 BIRC5 CCNB2 CDCA8 CHTF18 E2F5 EDN3 EME2 EZH2 FAM107A FGF10 FLNA HJURP KAT2A MEIS2 MYBL2 MYOCD NR3C1 PDCD2L RUVBL1 SAC3D1 TACC1 TOP6BL TPX2 TRIM35 TUBA4A UBE2C ZNF655

Column: fonc-11-796795.nxml--Gene_name_1
Genes (28): APP AURKB BTG2 CCNA2 CCNB1 CCNL2 CDC20 CDCA5 CDK5RAP3 CDKN3 FOXM1 HMMR KIF20A KIF4A KIFC1 MAPK12 MELK MKI67 NUSAP1 PRC1 PTTG1 REC8 RRM2 SCRIB SPC24 TOP2A UBE2S ZWINT
